Paper: PMC9746874 (part 2 of 2)
Gene lists read by software from the paper's tables and supplementary files (Rummagene). Names were converted to human gene symbols, whatever the organism studied; row order is not kept.

Column: DataSheet1.PDF-25-LPCAT3
Caption: Click here for additional data file
Genes (43): LPGAT1, LPIN1, LRP10, LRP5, LRPAP1, LRRC59, LRRFIP1, LRRN2, LSM2, LSM3, LSM4, LSM8, LSR, LTA4H, LY6E, LY6G6F-LY6G6D, LYPD8, LYRM4, LYZ, MACROD1, MAF1, MAGED2, MAGOH, MAGOHB, MAGT1, MAL2, MALSU1, MANBAL, MANF, MAP1LC3A, MAP2K3, MAP3K13, MAP3K20, MAP7D1, MAPK13, MARCKSL1, MAST3, MCFD2, MCTS1, MDH2, MDK, ME1, MEAF6

Column: DataSheet1.PDF-25-MT1G
Caption: Click here for additional data file
Genes (43): COXFA4, COXFA4L2, MT1M, MT1X, MT2A, MTCH1, MTCH2, MTDH, MTHFD2, MUC2, MUSK, MXRA5, MXRA8, MYDGF, MYH11, MYH9, MYL12A, MYL12B, MYL6, MYL6B, MYL9, MYLK, MYO1B, MYO1C, MZT2A, MZT2B, NAA10, NAA38, NACA, NAP1L1, NAXE, NBDY, NBEAL1, NCAM1, NDRG1, NDRG2, NDUFA1, NDUFA11, NDUFA12, NDUFA13, NDUFA3, NDUFA5, NDUFA6

Column: DataSheet1.PDF-26-MET
Caption: Click here for additional data file
Genes (43): METTL23, METTL26, METTL5, METTL9, MFAP2, MFSD11, MGAT1, MGMT, MGST1, MGST2, MGST3, MID1IP1, MIEN1, MIF, MISP, MLEC, MLF2, MLST8, MLXIPL, MMADHC, MME, MORF4L2, MPDU1, MPG, MPHOSPH8, MPI, MPST, MPZL1, MRAP2, MRGBP, MRM2, MRPL12, MRPL13, MRPL15, MRPL16, MRPL18, MRPL22, MRPL23, MRPL3, MRPL32, MRPL33, MRPL36, SLC75A1

Column: DataSheet1.PDF-26-NDUFA8
Caption: Click here for additional data file
Genes (41): NDUFAB1, NDUFAF3, NDUFAF8, NDUFB1, NDUFB10, NDUFB11, NDUFB2, NDUFB3, NDUFB4, NDUFB5, NDUFB6, NDUFB7, NDUFB8, NDUFB9, NDUFC1, NDUFC2, NDUFS5, NDUFS6, NDUFS7, NDUFS8, NDUFV2, NEDD8, NET1, NFIA, NFIC, NFKBIA, NFKBIZ, NHP2, NINJ1, NMD3, NME1, NME4, NNMT, NOL3, NOP10, NOP53, NOSIP, NOTCH3, NOVA1, NPC2, NPM1

Column: DataSheet1.PDF-27-MRPL37
Caption: Click here for additional data file
Genes (43): MRPL4, MRPL42, MRPL43, MRPL47, MRPL48, MRPL51, MRPL52, MRPL57, MRPS10, MRPS12, MRPS15, MRPS18B, MRPS21, MRPS26, MRPS28, MRPS31, MRPS34, MRPS5, MRPS7, MRTO4, MS4A8, MT-CYB, MT-ND2, MT-ND3, MT1G, MTCH1, MTCH2, MTDH, MTIF3, MTUS1, MTX1, MUC1, MUC2, MVB12A, MYC, MYDGF, MYEOV, MYH14, MYLIP, MYOF, MZT2A, NAA15, NAA20

Column: DataSheet1.PDF-27-NPY
Caption: Click here for additional data file
Genes (43): NQO2, NR2F2, NR4A1, NREP, NRGN, NSA2, NTAN1, NUDCD2, NUDT1, NUPR1, NUTF2, OAT, OAZ1, OAZ2, OCIAD1, OLFML2A, OPTN, OSR1, OST4, OSTC, OSTF1, OTULINL, OXA1L, P4HB, PABPC1, PAIP2, PAK2, PAPPA, PARK7, PARM1, PARVA, PCBD1, PCBP2, PCNP, PCOLCE, PCSK6, PDAP1, PDCD5, PDGFA, PDGFD, PDGFRB, PDIA3, PDK4

Column: DataSheet1.PDF-28-NAA50
Caption: Click here for additional data file
Genes (43): COXFA4, NACA, NAE1, NAGLU, NAPA, NAPRT, NCOA7, NCOR1, NDFIP1, NDRG3, NDUFA12, NDUFA8, NDUFA9, NDUFAB1, NDUFAF3, NDUFB11, NDUFB4, NDUFB5, NDUFC2, NDUFS2, NDUFS3, NDUFS4, NDUFS5, NDUFS8, NDUFV2, NECTIN2, NEDD8, NEIL1, NEK2, NEK7, NELFE, NEU1, NFAT5, NFU1, NHLRC3, NHP2, NIFK, NINJ2, NIPA2, NIT2, NKAP, NKD1, NME3

Column: DataSheet1.PDF-28-PDLIM1
Caption: Click here for additional data file
Genes (43): PDLIM2, PDLIM3, PDLIM4, PDLIM5, PDLIM7, PDPN, PEBP1, PERP, PET100, PFDN1, PFDN2, PFDN4, PFDN5, PFN1, PGAM1, PGF, PGLS, PGRMC2, PHB2, PHGR1, PHLDA1, PHLDA2, PHLDA3, PHPT1, PICALM, PIGR, PIGT, PIN1, PITX1, PKIG, PKM, PLAAT3, PLAC9, PLAT, PLD3, PLEC, PLEKHH2, PLN, PLOD2, PLP2, PLPP1, PLS3, PLTP

Column: DataSheet1.PDF-29-NMI
Caption: Click here for additional data file
Genes (42): NMRAL1, NOB1, NOL8, NOP10, NOP56, NOP58, NOS2, NOSIP, NOXO1, NPC2, NPDC1, NPM1, NPNT, NPRL2, NQO1, NQO2, NRBP1, NRDC, NSA2, NSD3, NSMCE1, NT5C3B, NT5DC1, NT5DC2, NTAN1, NTHL1, NTMT1, NUBP1, NUCB1, NUCB2, NUDC, NUDT15, NUDT21, NUDT22, NUP37, NUTF2, OASL, OAT, OAZ1, OCIAD1, OCIAD2, ODF2

Column: DataSheet1.PDF-29-PLXDC1
Caption: Click here for additional data file
Genes (42): PLXDC2, PMEPA1, PMVK, PNRC1, PODNL1, POLD4, POLR2F, POLR2I, POLR2J, POLR2K, POLR2L, POMP, PON2, POP7, PPA1, PPDPF, PPIA, PPIB, PPIC, PPP1CA, PPP1R11, PPP1R12A, PPP1R12B, PPP1R14A, PPP1R15A, PPP2CA, PPP4C, PRAF2, PRDX1, PRDX5, PRDX6, PRELID1, PRELP, PRKAR1A, PRKAR2B, PRKRA, PRMT2, PROCR, PROM1, PRRX1, PRSS23, PSAP

Column: DataSheet1.PDF-30-ODF3B
Caption: Click here for additional data file
Genes (43): OGFR, OLA1, OLFM4, ORC4, ORMDL2, OST4, OSTC, OSTF1, OTULINL, OVOL1, P4HA1, P4HB, PABPC1, PACS1, PACSIN3, PAFAH1B2, PAIP1, PAK1, PAK1IP1, PAPOLA, PARD6B, PARK7, PARP9, PCBD1, PCBP2, PCBP4, PCMT1, PCMTD1, PCSK9, PDAP1, PDCD10, PDCD2, PDCD6, PDCD6IP, PDCL3, PDGFA, PDIA3, PDIA4, PDIA6, PDXK, PDZK1IP1, PEBP1, PERP

Column: DataSheet1.PDF-30-PSMA1
Caption: Click here for additional data file
Genes (41): PSMA2, PSMA7, PSMB1, PSMB2, PSMB3, PSMB5, PSMB6, PSMB7, PSMC3, PSMC4, PSMD4, PSMD7, PSMD8, PSME1, PSME2, PSMG2, PTCH1, PTEN, PTGDS, PTGER4, PTGES3, PTGIR, PTK2, PTMA, PTN, PTP4A3, PTPA, PTPMT1, PTRHD1, PUF60, PYCARD, PYURF, QSOX1, RAB11A, RAB11B, RAB13, RAB1A, RAB2A, RAB31, RAB34, RAB5C

Column: DataSheet1.PDF-31-PEX16
Caption: Click here for additional data file
Genes (42): PEX2, PF4, PFDN4, PFKL, PFKP, PFN1, PGAM1, PGD, PGF, PGK1, PGLS, PGM2L1, PGM3, PHB1, PHB2, PHF12, PHF14, PHLDA1, PHLDA2, PI3, PIGP, PIGT, PIH1D1, PIK3IP1, PIK3R2, PIN4, PIP4P2, PITPNB, PITX2, PKIG, PKM, PKP3, PKP4, PLA2G2A, PLAAT3, PLBD1, PLCB3, PLCB4, PLEC, PLEK2, PLEKHA2, PLEKHB1

Column: DataSheet1.PDF-31-RAB5IF
Caption: Click here for additional data file
Genes (43): RAB6A, RAB7A, RABAC1, RABGAP1, RAC1, RACK1, RAD23A, RALBP1, RALY, RAN, RANBP1, RAP1A, RAP1B, RARRES1, RARRES2, RASL12, RBM3, RBMX, RBP1, RBX1, RCAN2, RCN2, RCN3, RCSD1, REEP5, RER1, RERG, RERGL, REV3L, REX1BD, REXO2, RGS16, RGS3, RGS5, RHEB, RHOA, RHOC, RHOD, RILPL2, RNASEH2C, RND3, RNF10, RNF181

Column: DataSheet1.PDF-32-PLIN2
Caption: Click here for additional data file
Genes (43): PLIN3, PLLP, PLOD3, PLP2, PLPP2, PLPP5, PLSCR1, PLTP, PLVAP, PLXNB2, PMEPA1, PMPCB, PMVK, PNPLA4, PNRC1, PODXL2, POF1B, POLR1D, POLR2C, POLR2E, POLR2G, POLR2H, POLR2J, POLR2K, POLR2L, POM121, POMP, PON2, PPA1, PPA2, PPARA, PPCS, PPIA, PPIB, PPIC, PPP1CA, PPP1CC, PPP1R11, PPP1R13L, PPP1R14A, PPP1R14D, PPP1R16A, PPP1R7

Column: DataSheet1.PDF-32-RNF187
Caption: Click here for additional data file
Genes (43): RNF24, RNF7, RNH1, ROCK1, ROMO1, RPL10, RPL10A, RPL11, RPL12, RPL13, RPL13A, RPL14, RPL15, RPL17, RPL18, RPL18A, RPL19, RPL21, RPL22, RPL22L1, RPL23, RPL23A, RPL24, RPL26, RPL27, RPL27A, RPL28, RPL29, RPL3, RPL30, RPL31, RPL32, RPL34, RPL35, RPL35A, RPL36, RPL36A, RPL36AL, RPL37, RPL37A, RPL38, RPL39, RPL4

Column: DataSheet1.PDF-33-PPP2R5C
Caption: Click here for additional data file
Genes (42): PPP3R1, PPP4C, PPP4R2, PRDX1, PRDX2, PRDX4, PRDX5, PREB, PRELID1, PRELID3B, PRKAG1, PRKCSH, PRKRA, PRMT2, PRNP, PROM1, PRPF19, PRPF40A, PRPSAP1, PRR11, PRR15, PRR5, PRRC2C, PRRG1, PRRG4, PRSS22, PRSS23, PRSS8, PSAP, PSENEN, PSMA1, PSMA2, PSMA3, PSMA4, PSMA5, PSMA7, PSMB1, PSMB2, PSMB3, PSMB5, PSMB6, PSMB7

Column: DataSheet1.PDF-33-RPL41
Caption: Click here for additional data file
Genes (43): RPL5, RPL6, RPL7, RPL7A, RPL8, RPL9, RPLP0, RPLP1, RPLP2, RPS10, RPS11, RPS12, RPS13, RPS14, RPS15, RPS15A, RPS16, RPS17, RPS18, RPS19, RPS19BP1, RPS2, RPS20, RPS21, RPS23, RPS24, RPS25, RPS26, RPS27, RPS27A, RPS27L, RPS28, RPS29, RPS3, RPS3A, RPS4X, RPS5, RPS6, RPS7, RPS8, RPS9, RPSA, RRAS

Column: DataSheet1.PDF-34-PSMB8
Caption: Click here for additional data file
Genes (42): PSMB9, PSMC1, PSMC2, PSMC3, PSMC4, PSMD1, PSMD10, PSMD11, PSMD13, PSMD14, PSMD2, PSMD3, PSMD4, PSMD6, PSMD7, PSMD8, PSME1, PSME2, PSMF1, PSMG1, PSMG2, PSMG3, PTGES3, PTMA, PTP4A3, PTRH1, PTTG1, PUF60, PUM1, PXDC1, PYCARD, PYCR1, PYURF, QPCT, QPRT, RAB10, RAB11A, RAB13, RAB14, RAB17, RAB1A, RAB20

Column: DataSheet1.PDF-34-RRBP1
Caption: Click here for additional data file
Genes (42): RSU1, RTL8A, RTL8C, RTRAF, RWDD1, S100A10, S100A11, S100A13, S100A16, S100A4, S100A6, S1PR3, SAP18, SARAF, SAT1, SAT2, SBDS, SCAND1, SCARA5, SCCPDH, SCP2, SDC2, SDCBP, SDF4, SDHB, SEC11A, SEC23A, SEC31A, SEC61A1, SEC61B, SEC61G, SEC62, SELENOF, SELENOH, SELENOK, SELENOM, SELENOP, SELENOS, SELENOT, SELENOW, SEM1, SEMA3E

Column: DataSheet1.PDF-35-RAB22A
Caption: Click here for additional data file
Genes (43): RAB25, RAB2A, RAB30, RAB3D, RAB5IF, RABAC1, RABEPK, RACK1, RAD9A, RALA, RALBP1, RALY, RAMAC, RAN, RANGRF, RAP1B, RAP2B, RARRES1, RARS1, RB1CC1, RBCK1, RBL2, RBM3, RBM39, RBM42, RBMX2, RBP1, RBPMS, RCN1, REEP3, REEP5, REEP6, REG4, REPIN1, RER1, REXO2, RFXANK, RHBDD1, RHBDL2, RHEB, RHOA, RHOD, RHOG

Column: DataSheet1.PDF-35-SEPT2
Caption: Click here for additional data file
Genes (42): NHERF2, SEPTIN4, SEPTIN7, SERBP1, SERF2, SERP1, SERPINE2, SERPINF1, SERPING1, SERPINH1, SERPINI1, SERTAD1, SF3B2, SF3B5, SF3B6, SFRP1, SFRP2, SFRP4, SGCA, SGIP1, SH3BGRL, SH3BGRL3, SH3GLB1, SHC1, SIGIRR, SIVA1, SKIL, SKP1, SLC16A3, SLC16A4, SLC25A3, SLC25A39, SLC25A4, SLC25A5, SLC25A6, SLC39A1, SLC39A4, SLC48A1, SLC7A2, SLIRP, SLIT3, SLITRK6

Column: DataSheet1.PDF-36-RHOQ
Caption: Click here for additional data file
Genes (43): RIC8A, RIN1, RIPK2, RMDN1, RNASET2, RNF114, RNF126, RNF128, RNF181, RNF186, RNF43, RNF5, RNF7, RNH1, RNPS1, RPF1, RPF2, RPL10, RPL11, RPL12, RPL13, RPL14, RPL18, RPL19, RPL21, RPL22L1, RPL26L1, RPL28, RPL29, RPL3, RPL30, RPL31, RPL35A, RPL36A, RPL36AL, RPL37, RPL38, RPL39, RPL4, RPL7, RPL7A, RPL8, RPLP0

Column: DataSheet1.PDF-36-SMDT1
Caption: Click here for additional data file
Genes (42): MTLN, SMIM10L1, SMIM22, SMIM26, SMIM29, SMOC2, SNCG, SNF8, SNRNP70, SNRPB, SNRPD1, SNRPD2, SNRPE, SNRPF, SNRPG, SNRPN, SNU13, SNX3, SOCS3, SOD1, SOD2, SORBS2, SORBS3, SORT1, SOSTDC1, SOX6, SPARC, SPARCL1, SPATS2L, SPECC1, SPG21, SPINK1, SPINK2, SPINT2, SPON2, SPTAN1, SPTSSA, SQSTM1, SRP14, SRP19, SRP9, SRSF10

Column: DataSheet1.PDF-37-RPN1
Caption: Click here for additional data file
Genes (43): RPN2, RPS10, RPS11, RPS12, RPS13, RPS15A, RPS17, RPS19BP1, RPS2, RPS20, RPS21, RPS25, RPS26, RPS27L, RPS3, RPS4X, RPS4Y1, RPS5, RPS7, RPUSD1, RPUSD3, RRAGA, RRAS, RRBP1, RRP7A, RRP8, RRP9, RRS1, RSF1, RSL1D1, RSL24D1, RSU1, RTCA, RTF2, RTL8A, RTN3, RTN4, RTRAF, RUBCNL, RUVBL2, RWDD4, S100A10, S100A11

Column: DataSheet1.PDF-37-SRSF2
Caption: Click here for additional data file
Genes (43): SRSF3, SRSF4, SRSF9, SSBP1, SSR2, SSR3, SSR4, ST13, STMN2, STMP1, STOM, STOML2, STRAP, STUB1, STX10, SUB1, SUCLG1, SULF1, SUMO1, SUMO2, SUMO3, SUPT4H1, SURF4, SVBP, SVIL, SWI5, SYF2, SYNPO, SYNPO2, SZRD1, TADA3, TAF1D, TAGLN, TAGLN2, TAPBP, TAX1BP3, TBC1D1, TBCA, TBCB, TCEAL3, TCEAL8, TCEAL9, TCF21

Column: DataSheet1.PDF-38-S100A13
Caption: Click here for additional data file
Genes (42): S100A14, S100A16, S100A4, S100A6, S100P, SAAL1, SAMM50, SAP18, SAP30BP, SARAF, SAT1, SCAI, SCAND1, SCARB1, SCD, SCNM1, SCYL1, SDC4, SDCBP, SDF2L1, SDF4, SDHD, SEC11A, SEC11C, SEC13, SEC24D, SEC31A, SEC61B, SEC61G, SEC62, SEC63, SEL1L, SELENOH, SELENOT, SELENOW, SEM1, SEMA4B, SERINC3, SERP1, SERPINA1, SERPINB1, SERPINB5

Column: DataSheet1.PDF-38-TCIM
Caption: Click here for additional data file
Genes (43): TFF3, TFPI2, TGFB1, TGFB1I1, TGFBI, TGFBR2, THBS2, THOC6, THY1, TIMM13, TIMM8B, TIMP1, TIMP2, TIMP3, TINAGL1, TKT, TLE4, TLN1, TM4SF1, TMA7, TMBIM6, TMCO1, TMED10, TMED2, TMED3, TMED9, TMEM119, TMEM126A, TMEM147, TMEM14C, TMEM160, TMEM167A, TMEM176A, TMEM176B, TMEM219, TMEM230, TMEM256, TMEM258, TMEM50A, TMEM60, TMSB10, TMSB4X, TNC

Column: DataSheet1.PDF-39-SERPINB6
Caption: Click here for additional data file
Genes (43): SERPINH1, SESN3, SEZ6L2, SF3B2, SF3B5, SF3B6, SFT2D1, SGSM3, SH3BGRL3, SH3GLB1, SH3YL1, SHARPIN, SHISA5, SHLD1, SIGIRR, SKIL, SLC12A2, SLC16A3, SLC1A7, SLC22A3, SLC25A26, SLC25A3, SLC25A6, SLC2A1, SLC2A8, SLC35A2, SLC35B2, SLC35B3, SLC35C1, SLC35E4, SLC35H1, SLC39A4, SLC3A2, SLC40A1, SLC41A3, SLC43A1, SLC44A3, SLC44A4, SLC46A3, SLC50A1, SLC52A2, SLC5A1, SLC67A1

Column: DataSheet1.PDF-39-TNFRSF12A
Caption: Click here for additional data file
Genes (42): TNFSF12, TNIP1, TNIP2, TNS1, TNS3, TOM1, TOMM20, TOMM22, TOMM7, TPGS1, TPI1, TPM1, TPM2, TPM3, TPM4, TPPP3, TPST1, TPT1, TRAPPC1, TRIR, TRMT112, TRPT1, TSC22D1, TSPAN1, TSPAN2, TSPAN4, TSPAN8, TSPO, TUBA1A, TUBA1B, TUBB, TUFM, TWF2, TWSG1, TXN, TXN2, TXNDC12, TXNIP, TXNL1, TXNL4A, TYMP, UBA2

Column: DataSheet1.PDF-40-SLC6A6
Caption: Click here for additional data file
Genes (38): SLC7A6, SLC7A8, SLPI, SMAGP, SMC2, SMG9, SMIM15, SMIM19, SMIM24, SMIM26, SMIM31, SMIM7, SMOC2, SMS, SMTN, SMYD2, SMYD3, SNAP23, SND1, SNORC, SNRNP35, SNRNP70, SNRPA1, SNRPB, SNRPB2, SNRPC, SNRPD2, SNRPD3, SNRPG, SNU13, SNX14, SNX17, SNX2, SNX3, SNX5, SOD1, SOD3, SORD

Column: DataSheet1.PDF-40-UBA52
Caption: Click here for additional data file
Genes (43): UBB, UBE2A, UBE2B, UBE2D1, UBE2D2, UBE2D3, UBE2E1, UBE2E2, UBE2L3, UBL5, UBXN1, UFC1, UGP2, UQCC2, UQCC3, UQCR10, UQCR11, UQCRB, UQCRC1, UQCRC2, UQCRFS1, UQCRH, UQCRQ, UROS, USF2, UXT, VAMP2, VAMP5, VAPA, VARS1, VASP, VAT1, VCAN, VCL, VDAC1, VDAC2, VGLL4, VIM, VKORC1, VPS29, VSTM2A, VTI1B, WASHC3

Column: DataSheet1.PDF-41-SOX9
Caption: Click here for additional data file
Genes (43): SPAG1, SPARC, SPART, SPATA7, SPCS1, SPCS2, SPCS3, SPG21, SPIN2B, SPINK1, SPINK4, SPINT2, SPIRE1, SPOUT1, SPP1, SPRYD7, SPSB3, SPTBN1, SQLE, SQOR, SRBD1, SRD5A3, SREK1IP1, SRP14, SRP19, SRP9, SRPK2, SRSF11, SRSF8, SSB, SSBP1, SSNA1, SSR1, SSR2, SSR3, SSR4, ST13, ST6GALNAC1, STAT1, STAU1, STAU2, STIP1, ZNRD2

Column: DataSheet1.PDF-41-WDR1
Caption: Click here for additional data file
Genes (37): CCN4, WDR45, WDR83OS, WFDC1, WIPI1, WTAP, XBP1, YAP1, YBX1, YIF1A, YIPF3, YPEL3, YPEL5, YWHAB, YWHAE, YWHAG, YWHAH, YWHAQ, YWHAZ, ZBTB20, ZC3H15, ZCCHC9, ZCRB1, ZFHX3, ZFP36, ZFP36L1, ZFP36L2, ZG16, ZMAT3, ZNF428, ZNF511, ZNF524, ZNF593, ZNF688, ZNF706, ZNHIT1, ZYX

Column: DataSheet1.PDF-42-STRAP
Caption: Click here for additional data file
Genes (43): FYRD1, STX10, STX5, STXBP6, SUB1, SUGT1, SULT2B1, SUMO1, SUMO2, SUPT4H1, SURF4, SVBP, SVIP, SYF2, SYNE4, SYNGR2, SYPL1, TAB2, TACO1, TACSTD2, TADA3, TAF1D, TAGLN2, TALDO1, TAP1, TARDBP, TATDN1, TAX1BP1, TBC1D16, TBC1D7, TBCA, TBCB, TBL1XR1, TBPL1, TBX3, TCEA3, TCF20, TCF25, TCP1, TCTN3, TDG, TECR, TEN1

Column: DataSheet1.PDF-43-TERF1
Caption: Click here for additional data file
Genes (43): SLC9D1, TESC, TEX264, TFF3, TFG, TFPT, TGFBI, TGFBR2, TGFBR3, TGIF1, TGOLN2, THOC3, THOC7, THYN1, TIMM10, TIMM17B, TIMM23, TIMM9, TIMP1, TKT, TM2D3, TM4SF1, TM9SF2, TM9SF3, TM9SF4, TMBIM4, TMBIM6, TMC5, TMCC1, TMED10, TMED2, TMED3, TMED7, TMED9, TMEM102, TMEM106B, TMEM123, TMEM125, TMEM126A, TMEM126B, TMEM139, TMEM141, TMEM147

Column: DataSheet1.PDF-44-TMEM14A
Caption: Click here for additional data file
Genes (43): LDAF1, PEDS1, TMEM14B, TMEM161A, TMEM165, TMEM167A, TMEM176A, TMEM176B, TMEM179B, TMEM205, TMEM208, TMEM214, TMEM219, TMEM230, TMEM256, TMEM258, TMEM45B, TMEM47, TMEM54, TMEM63A, TMEM87B, TMEM9, TMEM92, TMEM9B, TMF1, TMSB10, TMSB4X, TMUB1, TNFRSF12A, TNFRSF14, TNFSF15, TNNC2, TOB2, TOE1, TOMM20, TOR1AIP2, TP53I3, TP53RK, TPBG, TPD52, TPD52L1, TPI1, TPK1

Column: DataSheet1.PDF-45-TPM1
Caption: Click here for additional data file
Genes (43): GFUS, POLR1F, TPM2, TPM3, TPM4, TPSB2, TPSG1, TPT1, TRA2B, TRADD, TRAM1, TRAPPC1, TRAPPC3, TRIM16, TRIM2, TRIM27, TRIM7, TRIP6, TRIR, TRMT112, TRPC4AP, TRPT1, TSC22D1, TSG101, TSN, TSPAN12, TSPAN13, TSPAN5, TSPAN8, TSPO, TSR2, TSSC4, TTYH3, TUBA1B, TUBA1C, TUBB, TUBB4B, TUFM, TXNDC12, TXNDC17, TXNL1, TXNRD1, UBA2

Column: DataSheet1.PDF-46-UBA52
Caption: Click here for additional data file
Genes (42): UBA6, UBB, UBE2D1, UBE2D3, UBE2F, UBE2H, UBE2I, UBE2L3, UBE2L6, UBE2N, UBR2, UBXN1, UBXN6, UCHL3, UFC1, UFD1, UFM1, UNC13D, UNC50, UNC93B1, UQCRB, UQCRC1, UQCRC2, UQCRFS1, URAD, USH1C, UTP11, UTP25, UXT, VBP1, VCP, VDAC1, VDAC2, VDAC3, VEGFB, VKORC1, VPS25, VPS28, VPS29, VPS35, VSNL1, WASHC3

Column: DataSheet1.PDF-47-WBP4
Caption: Click here for additional data file
Genes (42): WDR24, WDR45, WDR83OS, WNT11, XBP1, XRCC6, XRN2, YAP1, YARS2, YBX1, YIF1A, YIF1B, YIPF2, YIPF3, YIPF4, YIPF6, YKT6, YPEL3, YTHDF1, YTHDF2, YWHAB, YWHAE, YWHAG, YWHAQ, YWHAZ, ZBTB1, ZBTB38, ZBTB44, ZC3H12A, ZC3H15, ZDHHC1, ZDHHC3, ZDHHC4, ZFAND1, ZFAND6, ZFP36L1, ZFYVE21, ZG16, ZNF138, ZNF148, ZNF24, ZNF462
